Paper: PMC11343251 (part 2 of 2)
Gene lists read by software from the paper's tables and supplementary files (Rummagene). Names were converted to human gene symbols, whatever the organism studied; row order is not kept.

Column: media-4.xlsx-iGlut_down-Gene_name
Genes (719): FOXO6, KRTAP5-2, U2SURP, MED28, LAPTM4B, GDF15, DDX5, SLC1A5, PPIL4, ST6GALNAC5, TRIB1, SEPTIN8, ASS1, SIAH3, CALCB, PRPF40B, TRMT9B, MTSS1, HNRNPH3, ADPRHL1, ARHGAP35, ZNF814, NKTR, H1-0, POLI, GTPBP2, VPS13C, LRRN1, SIM1, GOPC, ZC3H12C, CTC1, RPL27A, KIF1C, JMJD7-PLA2G4B, SPAG9, PCDH11X, TGFB1, SLC7A11, CEP170, PPP1R14A, TXNDC16, PKN2, SRSF4, GRIA2, ZMAT2, NWD2, RPL29, FARSB, CELF3, SH3BP5, DPF3, SEMA3A, LDLRAD4, KAT2B, NINL, RPL7L1, C8orf34, EPHB1, KLHL17, MAPKAPK5, CXXC5, MPHOSPH10, SRGAP2C, CHD7, C1QL4, ULBP1, RPL9, FAM135B, CELF4, FNBP4, FAM174B, BCAT1, LHX4, PRMT8, PCDHA10, ERH, SF3B1, OGFRL1, TSPYL2, UGCG, CACNG5, RTF1, SNX1, NPTX2, DLC1, YTHDC2, RPS24, EPB41, USP25, DHRS3, DFFA, CLIC4, PCDH9, STMN4, DDRGK1, NXPH4, PTPRD, PREX1, SLC44A2, BNIP2, SLC7A1, ZMYND19, PABPC1L2B, RPS21, DCAF16, SSRP1, MAFK, STARD9, TSHZ1, AKAP9, TAC1, GOLGA8A, MPHOSPH8, ZNF382, MN1, NIPSNAP1, FRA10AC1, ASNS, CA10, SLC7A5, ZNF770, UBE2QL1, RPL37A, CHAC1, KCND3, BOD1L1, DTNA, ESRRB, NOP53, FRZB, USP9Y, KDM1A, SSBP3, DZIP1, ITPRIPL2, DNAJC22, SLC24A3, LRRN2, NCKAP1, PTPRM, RBBP4, SCRT1, RBM20, EEA1, ELMOD1, CYP26B1, SOX5, INSYN1, C1QL3, NBPF20, HOOK3, FAT1, SV2C, PRRC2A, LIN7A, SLC5A7, ST8SIA2, NPIPA1, IRX1, ZNF587, GSE1, JUN, AKAP1, TNR, FREM3, BRWD3, HIP1R, NDST3, GFPT2, DDX3Y, GRIK3, DDR2, RPL24, PARVA, COL4A2, MTHFD2, RPS8, LRCH1, FHL1, ST8SIA6, DPP10, TRIB2, SAPCD2, OCIAD1, RORB, GLP1R, PFDN2, DTX1, DIRAS2, PLXDC2, MSH4, RPS17, CDH7, DACT1, STXBP6, BTBD3, CAMKV, HOXB5, ID2, ADRA1A, CFDP1, PMAIP1, SEC63, PKP4, RPL21, SYNDIG1, KIF4A, TUB, KANTR, CCNL2, PPP1R9B, GRK4, ZNF891, FAM20B, FAM184B, THOC3, PBX3, KCNJ9, SYN3, SLC22A15, AJAP1, WHRN, CREB5, SORCS1, ONECUT3, ICAM5, RPL17, TPM4, EPRS1, XPO7, ARHGAP33, RAB12, RASA1, DDIT4, NSG1, PID1, NRXN3, RELN, DRAXIN, GNG12, F8A1, KIAA0930, NALF1, TTLL11, KCTD3, KCNQ3, NPIPA9, ZNF8, CADM2, BLCAP, TARS1, SOX11, SATB1, UBXN2B, SAMD5, MARS1, VSNL1, PPP1R12C, DOK6, NFIL3, DUSP4, KIAA0753, WSB1, LUC7L3, MXRA5, PDZRN3, PCDH11Y, RPL37, HOXB8, PNMA6F, PLEKHG3, RAPGEF6, LRRC1, ADCY2, ZC3H8, MAP2K6, ANK1, SUCLA2, CRABP1, ANOS1, HS3ST2, ZCCHC3, TSHZ2, RORA, ADH1C, LSM14B, PCDH17, RPL6, DOCK3, PHF2, SSB, PAPPA, MORF4L2, XBP1, GRM3, SLC8A1, IRF2BPL, NUMA1, C11orf87, TMEM98, PLCL1, MNX1, BEX5, KLHL2, HMX3, APLP2, NRIP1, IGF2BP3, TSR1, CNN2, AGO3, MAK16, RPS27A, ANKMY2, SYT4, PCDHGB4, MXI1, NCOR2, SRP14, GREB1L, MSANTD4, YARS1, SFRP1, FAM216A, ZNF697, E2F4, KATNBL1, VEGFA, EIF3J, C22orf39, RPL30, GDF10, THSD7B, AKT3, RPL11, RPS15A, AGPAT1, HOXB2, CLIC2, CYFIP1, SGK1, VAV2, ATF4, NPIPB5, TCERG1L, S1PR2, CBX1, PYROXD2, PMEPA1, KLF9, PRDM8, CPLX2, QSOX2, EIF2S2, NTN4, PLEKHG2, RASGRF2, NOP58, NSG2, GPC6, SLC16A9, KCNJ5, TTC3, RPS18, TRA2B, SEZ6L, TCEAL2, ZCCHC18, CABP7, PTER, ST8SIA4, GALNT2, RPL5, ACVR2B, WAC, OPRK1, BDP1, SORL1, PHACTR4, PTCHD1, ZNF844, VHL, CCZ1B, GLB1L3, ROCK2, PLIN2, TCEAL5, LARP4B, RFLNA, ADAMTS5, SLIT2, SHD, REM2, MYEF2, FBXO6, RND2, SETD7, IRX2, CTNNA1, PPM1K, RGS16, ZSWIM6, CELSR3, NDUFA10, FLNA, HOXB6, SLC35F5, MRPS21, ELFN2, NHLH2, NR6A1, SCAI, NSD3, HDGFL3, C3orf80, C17orf75, MAPK4, UCK2, MAPK9, RHOQ, PABPC1L2A, RCC2, HOOK2, FSTL4, EEF1B2, ZNF703, NUAK1, ABI2, UGGT2, PNN, METAP1, RPE, SINHCAF, DDIT3, PSAT1, ZNF397, AGAP6, RPS3A, STC2, PYGO1, TNC, KCTD15, PAIP1, CNOT12, LONP1, PDE3A, LRRK1, PCDH7, SLC39A14, RPS29, EPB41L4B, TIMP3, B4GALNT4, SMAD7, PPFIBP1, IMPACT, UBP1, GLRA2, SEMA3E, GALNT14, TARBP1, CACNA1E, SCAMP1, CRIM1, BEX4, FRAS1, ARK2C, CKM, WSCD2, TTC39B, SHB, GPC4, DTX4, SHMT2, TNRC18, SYT13, CNTNAP3B, DDX27, CCDC71L, RPS4X, ADCY1, GOT1, NHLH1, SLC17A8, HOXA2, TRPC4, IFT22, SHISA9, SLC75A1, HMGN1, GPR176, KHDC4, NGLY1, POU3F2, RPL35A, SLC44A5, TBC1D3L, ARHGAP12, NALF2, CMTR1, PHGDH, RPS3, WSCD1, GNG4, INHBE, CLSTN2, PCDH10, VMA21, IVNS1ABP, C1orf21, FAHD2A, ATP5ME, DOC2B, TRAP1, MSL1, SKAP2, HOXA1, DPYD, RPS6, LMO4, RPS14, TNPO1, HRK, MMP17, RPAP2, VWC2, AGO4, GUCY1A1, CLIP1, PCK2, LMNB2, RPS27, LSAMP, TOPBP1, HSPB8, PRKAR2B, SPIN4, GRIN2A, ZNF710, TGOLN2, IGFBPL1, NFIA, HOXD9, MAT2A, RCBTB1, PTGR3, MDC1, GADD45G, PCDHGB6, HSPD1, CEP57L1, ARL4C, RPL15, PLXNA1, TOX, METTL2A, SCG2, ABCC5, RBM5, PEX26, CXXC4, GPR139, SFRP2, IRGQ, HTATSF1, EEIG1, GRK3, LRP1, SLIT3, TAX1BP1, PDE1C, RNF130, SST, ZFHX4, SEPTIN11, AMZ2, RCN2, QPRT, EFNB2, FUT9, PKD1, EIF2S3, ACAP3, COLGALT2, CBX2, RB1, GOLGA4, NRCAM, CCDC88A, GDPD1, RPL31, CELF1, ZNF22, HOXB7, FHOD3, RPL13A, GNL3, ZNF385D, ROBO2, GPT2, COL25A1, EIF4EBP2, MET, ZNF804A, DRAP1, LRRTM3, CADM4, NECTIN1, VSTM2A, KDM4A, ATF3, WDR75, NPM1, ITGA8, SH3KBP1, PTPRB, ST6GALNAC3, HMX1, HCN4, ARHGEF10L, FAM241A, KIAA1549L, ABCA2, CEBPB, ARGLU1, ECEL1, COL18A1, AP4S1, GABARAPL1, SLC25A36, TNS1, CHST3, ARHGEF25, GALNT18, HTR1B, CLMP, POLR2D, CBS, TSHZ3, NOVA1, ATF5, KIF5C, ADM2, ADCY6, NUDT3, PDIA2, QKI, GUCY1A2, HOXB4, MINAR1, RPL3, KLHL23, ERO1A, NKX6-2, NES, KAT8, XPOT, SEMA6A, CCDC57, EIF4EBP1, TPR, SESN3, LRATD1, EEF1A1, LRRC4C, SMG1, SCRIB, EBF2, KIF5B, RCN1, NRP2, USP21, HS3ST1, SHC3, YEATS2, CCN2, FAM86B1, CAMK2N1, MSN, SESN2, RPL7A, C22orf23, CITED2, FNIP2, GRIN2B, ZNF326, CNR1, NELL1, PCP4, RPL22, RBBP6, RNF44, IGFBP5, SULF2, UNCX, ASIC2, PPWD1, LARP1, VAV3, RPL26, SS18, IRS1, RPS12, DUSP12, GOLGA6L9, TRIO, TRIM24, FAT3, PKNOX2, FAM43A, MAF, PTPN12, DOCK4, SASH1, AP3M2, KLF3, KIF21A, RPL4
